Source: Rummagene, which extracts columns of genes from supplementary tables. Genes are given as human symbols even where the study used another organism, and not in the table's order.

Genes (16): PALB2, SPINK1, MSH3, FANCD2, FANCI, CDH1, WRN, MLH3, TP53, RAD50, FGFR3, MUTYH, TNFRSF13B, CYP17A1, MLH1, SLX4
Column: pone.0125571.s002.docx-0-Gene
Caption: The GenBank reference sequences used for variant annotation are summarized in **S2 Table**  Genomic information of genes referenced in this study.(DOCX)  Click here for additional data file

Genes (145): FANCC, EXT1, GPC3, TGFBR1, RPS17, IL7R, MEN1, PTCH1, CASP8, RPL5, PHOX2B, ELAC2, ATM, RPS19, SMYD3, PALB2, SMARCB1, POLH, SDHAF2, CFTR, EXT2, MC1R, POU6F2, FAS, RAD50, SDHD, MSH2, CTCF, MET, RAG1, RECQL4, RGSL1, SULT1E1, FLCN, FANCA, FANCF, SDHA, RAD51C, TWIST1, SDHB, ERCC6, CYP19A1, CDKN1C, ERCC2, WRN, RAD51D, GATA3, FANCL, PDGFRA, CDK4, BRIP1, IL2RG, SH2D1A, CYP11A1, CASP10, FANCD2, BLM, CDH1, RB1, SPINK1, PRKAR1A, SLX4, XPA, RAG2, UIMC1, ERCC4, ADA, ERCC5, PALLD, WT1, VHL, CDKN1B, RGS8, RGS16, MYC, TSC1, TOPBP1, EPHB2, NOD2, FANCM, BRCA1, RPS7, SDHC, PMS1, TNFRSF13B, RNASEL, BABAM1, FANCG, RPL35A, WAS, FH, RPS24, PIK3CA, NBN, CYP1B1, APC, ABRAXAS1, RB1CC1, ERBB2, MUTYH, MRE11, ATR, XPC, DDB2, ALK, TP53, TMEM127, FASLG, BMPR1A, TSC2, NF1, MSX1, FGFR3, PTEN, FANCI, RAD51, NF2, RET, CHEK2, PMS2, MSH3, ERCC3, FANCB, FHIT, HFE, KCNQ1, ENG, SMAD4, RPS26, CDKN2A, STK11, RPS10, IGF2, RPL11, MSH6, EPCAM, CYP17A1, BARD1, MLH1, ARL11, RHOBTB2, FANCE, PARP1, MLH3, KRAS
Column: pone.0125571.s001.docx-0-Gene
Caption: be associated with hereditary cancer syndromes. A summary of the genes is provided in **S1 Table**  List of genes tested in this study.(DOCX)  Click here for additional data file

Genes (10): WRN, RAD50, CDKN2A, MSH3, MUTYH, BRCA2, TNFRSF13B, RGSL1, RAD51C, BRCA1
Column: pone.0125571.pdf-3-BRCA1

Paper: PMC4415911
